Source: Rummagene, which extracts columns of genes from supplementary tables. Genes are given as human symbols even where the study used another organism, and not in the table's order.

Genes (2040): MMGT1, ZNF787, MED15, PLEC, ERH, SRI, USP4, BRWD3, ARF6, YAF2, MXD4, PIK3CG, KDM5B, PURB, TAB2, EIF2S3, CD82, ACP3, ADIPOR2, MTF1, MAP3K8, RPL27A, LILRA1, EIF2AK1, C1orf52, MAP2K7, SIRAL2, RPS27A, GPR137B, BHLHE40, CAPNS1, ST3GAL5, GALNT7, STX12, BAX, SRP54, LRPPRC, PSMD6, UBL3, HLA-F, HUWE1, CSGALNACT2, PRKCH, SSU72, XRCC6, DAPK1, PRKCA, HLA-E, SFT2D1, SLCO3A1, SF3B2, EIF4G2, PPM1A, TASOR2, SIPA1L1, OSBPL2, IL15, ARHGEF10L, RIF1, PRMT2IP, FOXP1, CCZ1B, SDHA, LGALS3, DNAAF1, IFI44, NFE2L3, PRPF3, PACSIN2, SLC71A1, SNN, FEM1B, WBP2, NCOR2, RASA3, NFKB2, C9orf78, ARAF, RNF220, CRCP, PI4K2B, TTC39C, COPG1, LRMDA, TMEM131, MICU2, ANP32B, SRPRA, FOXN3, LYPLA1, HLA-B, EXOC6B, CIZ1, WWOX, GBP5, SRSF10, CMPK2, BATF, PPP2R5C, LDB1, STARD7, KLF10, SUMF1, FBXW7, OAF, PIK3IP1, SERPINB8, PSMC3, GTF3C6, HTT, CIMAP1B, MACF1, AGTPBP1, CYBA, DRAP1, FKBP5, KIDINS220, ARL4A, SREK1, C2CD5, ANPEP, USF3, ANXA2, KPNA1, EPSTI1, CCDC50, MAP3K2, CBLB, QTMAN, TMEM138, SPCS3, ATP8A1, AP3B1, CEBPB, ATP2B1, HERPUD2, FBXO28, ANKRD12, CHFR, TMED2, SPOPL, SLC30A1, SLC8A1, TSTD1, CYRIA, ACOT9, SVIL, SNX9, PABPN1, CANT1, PLAAT3, CWC25, ABT1, LPP, WDR41, EMB, CDC42, SUMO2, CUX1, RIN3, LANCL2, PRKAA1, NFATC1, DENND3, TRIM26, STIM2, AMPD3, ST3GAL1, B4GALT5, SLC20A1, IQSEC1, UBE2Z, RAC1, COPS4, NDUFA12, SLC15A3, ZNF639, ZBED1, SELL, GNG2, CCL4L2, FYN, STX2, CTSC, MCTP1, APMAP, LYN, TPPP3, ARHGAP15, MPHOSPH6, PIK3AP1, ICAM1, STEAP1B, SWAP70, MSRA, CD48, ITGB2, SUPT4H1, PSMC1, SECTM1, OS9, VAMP3, SEMA4A, HLA-DQB1, KCNJ2, SBF2, MS4A7, ATP10A, ADRM1, PCNP, PGAP6, GNB4, SLC36A4, BRD4, PRELID3B, CCNG1, CNST, PI4KB, CSK, SNIP1, RBM8A, THEMIS2, AMBRA1, PSEN1, MAD2L2, SMAP2, ANTXR2, CYTH1, ST8SIA4, RALGAPA2, NFKB1, GNAI2, LAMP1, KLF12, FPR1, MDM4, COPB1, GPBP1L1, OGA, POLR2A, RNF19A, STRN4, PHIP, SMAP1, ZNF207, DDX60L, TMEM127, POLR2J, PPP1R15B, SP2, HINT1, MAP2K1, EPG5, PIK3R5, ANP32A, PHC3, GALNT1, MARCO, CHD1, ALDOA, CDKAL1, SERINC1, LGALS2, TAF2, ARFGEF2, EIF3H, PLEKHF2, NLRP3, BAZ1A, GPR107, TLE5, KLF11, ARFGAP3, PLEKHB2, IL32, RPS11, NCOA4, DOCK5, LRBA, TSPAN33, HERC1, CLTC, ACSL1, AKIRIN2, NDUFB8, WDR11, LPCAT2, MYC, ATF7IP, WIPF2, RAN, CYB5R3, PUM2, HNRNPA2B1, CDC34, AXIN1, EIF2B1, USF2, DYNLT3, AFTPH, BZW1, UBE2L3, TAMALIN, STAT4, BCAP31, SF3A2, PSMA3, DSE, CD37, PATL1, TNKS2, NIBAN2, CORO1C, CHST2, LRCH1, HNRNPH3, FBL, HMGN1, ADAM8, MGLL, ARSB, NOTCH2NLC, ATP1A1, PNISR, TNFRSF1B, APOBEC3A, DYRK1A, MTMR14, ABHD17A, NCF2, MED23, GHITM, APH1A, POM121C, GRK3, PRRC2A, PPDPF, ZNFX1, CIC, OSBPL3, AKT3, BECN1, PRKAR1A, UBE2A, BIN1, C5AR1, URI1, NHERF1, TWF1, TM9SF4, SLC43A3, SNRPA1, DLD, ARB2A, RALGAPA1, SVBP, SELENON, IRAK3, KCMF1, WDR82, LSM3, GRAMD1A, THBS1, TOP2B, MED13, ASXL1, GMEB1, GNA13, GRINA, TLR2, SFPQ, RALGDS, RNF11, ACSL4, SLK, SRF, NDUFA6, HLA-C, ENO1, PPP4R2, RAB8B, HNRNPK, XRN1, ANXA11, SEPTIN2, FLT1, PTPRCAP, NBPF10, TNFAIP6, RNPS1, PTGER2, COX6B1, CFP, ELF4, BMAL1, ECE1, DDX6, CPNE1, INO80, VPS13B, CPEB2, PPARD, PAPOLA, LILRB4, PARP9, SNRNP200, MX1, CARD16, UBE2J1, EIF4B, RPRD1B, MAFB, CD151, ZNF644, IDS, SIRPA, SPECC1L, NFX1, SAMD4B, POLR1F, DNAJC5, CELF1, DCP1A, CDV3, CLK4, ADAM17, RBM42, ENSA, SMAD4, TBK1, MBOAT7, NOAZFP, POU2F1, RHOU, CREBBP, SESN3, SEL1L, EIF4H, FAM50A, CXXC5, RO60, GUK1, SARAF, CHPT1, FFAR2, PYROXD1, UBE2Q2, SLC25A37, SEPTIN9, SAR1A, RUBCNL, B3GNT5, QSOX1, POLR3GL, UGCG, CBLL1, PNRC2, CLIC4, HLA-DMA, ZBTB17, ARPC3, RB1CC1, PLD4, TLNRD1, CHD4, GET4, PSMB7, MED13L, ARL8B, MX2, IST1, PSAP, PCGF5, SF1, NPLOC4, SZRD1, DCTN4, NEMF, LMBRD1, COXFA4L3, GNA15, ITPKB, NCSTN, PARP14, ARPC5, GAPDH, CD69, PEX16, AREL1, STAG1, RAP1A, DESI2, IFI6, CDKN1A, RTF2, TAP2, MBTPS1, POLR3C, H2AJ, ADNP2, SMPDL3A, PTPN18, METTL16, SFT2D2, HAT1, CDS2, RABGAP1, SAP30BP, BRK1, IFT57, LYZ, FBRS, PLEKHA3, ADORA2A, BSDC1, MXI1, RPL31, IFFO2, ELOVL5, MTMR6, CYRIB, LAP3, NUP93, CUL4A, ZHX2, LRRFIP1, PRDX5, UBE2D2, ADAM10, IRF9, CPNE3, IRF2BP2, PTPN2, MGAT4A, PRKAG2, ST3GAL2, HERC3, FNIP2, IL2RG, ATP13A3, PLK3, ALDH2, CCL5, ZFAND6, EPM2AIP1, NSMF, CUL3, GPHN, G0S2, ANKLE2, SLC66A2, TRAK1, UBC, TLE4, MAN1A1, METRNL, IFNAR2, SF3B4, BIN3, FTL, MRPL54, PPP1R2, SEC24B, PTBP3, KMT2C, ZDHHC6, MZT2B, YY1AP1, PIK3R1, CYLD, PGGT1B, PRDM1, H1-10, MCMBP, CD58, PPP3R1, RPS4X, EMC4, MACROH2A1, RPS16, LCP1, SNX13, EMC7, MAPK8, SDC4, TNKS, IFNAR1, LDHA, ANXA4, ATF6, YTHDF1, NAP1L1, SYK, LMO2, DNAJC3, SPG21, TRAF1, PTPN12, SPCS2, FBXL3, WSB2, CENPU, SETD5, CSNK2A2, CCDC69, SEPTIN6, STK17A, SF3B1, RAB12, FAM13B, ERGIC1, IL6, TOX4, SSBP2, HMGN2, SCAF8, SLC2A6, WTAP, TBL1XR1, KPNA4, ARRDC3, NUP58, KANSL3, CDC14A, TMEM59, FOXJ3, ADPGK, BTF3, CSTA, FBXO11, PRCC, DMXL2, DDIT4, NECAP1, CCDC9, GLRX5, TPM3, GPRIN3, RNF145, EHD1, MAPK3, ALCAM, ZNF580, IL1A, SBNO2, MGST3, RBM15B, HYCC2, TRAPPC1, RBM33, ITPR2, BID, NBPF15, AP1G1, CCNC, BTG1, PLSCR1, NCK2, IL1RN, DOCK10, UBE2B, ADAR, BLTP3A, DYNC1LI2, RAB11A, PRRC2C, S100A11, UBE2M, PLAGL1, SMS, MYO9B, RNF19B, SGTB, U2AF1, SIN3A, SP3, SERTAD1, MYO1G, PICALM, BACH2, USP12, TCP11L2, TKT, SMG9, PIM3, CCDC93, DENND4A, CXCL16, KDM6A, DOCK4, PBXIP1, RIPOR2, GLMP, TCF7L2, GPR132, NRIP1, VIM, CLEC4D, PFKFB3, MIDN, GLUL, NGDN, CLPTM1L, COX8A, NPTN, EIF3G, UBA6, DUS1L, OTUB1, CAPN2, LGALS9, PLEK, FCAR, ASAP1, SELENOT, RFFL, SUPT5H, ASGR2, UIMC1, UBR5, CNN2, EVL, BRD1, EIF4E2, IFITM2, TIMP1, FAS, DCUN1D1, CCDC12, SRGN, GABPB1, SRSF4, USP6NL, FIP1L1, SMAD2, TCF4, ETV6, EXOSC6, CDC37, PPHLN1, SH3BP5, CAPZA1, GSK3A, PTP4A2, CDC50A, TMEM248, ANXA5, NR1H2, KRR1, MED27, EZH2, DIAPH1, UBE2R2, MAPK1, MSL1, ZNF292, TUBB, TET2, ZNF654, PI4KA, SLC25A26, SLC25A12, SH3GLB2, TPT1, ATP6V1F, HNRNPA0, CRBN, TPM4, TTYH3, SAMSN1, EPC1, PAFAH1B1, VHL, B4GALT1, RASSF2, OAS3, ARHGDIB, STK32C, UBP1, EMD, SDF4, PPP2R1A, JUND, BATF3, ARID2, GPX4, UBE2H, PITPNB, CD14, HPRT1, KDM7A, CRY2, PTOV1, EPS15, SRSF2, ACTR3, PTPRA, RBM23, TRAPPC10, LIMD1, PPP2R2A, ZNF326, SLC49A4, SMDT1, ARHGEF2, CD55, AZIN1, DHX9, CYTIP, MRTFA, CASP4, PER1, GUCD1, LRP10, SMAD3, PDE3B, FOXO1, UTS2, CHST7, NBPF11, SNAPC1, KMT2E, BBLN, SPTLC1, MMP24OS, TCERG1, DENND4C, CD79B, TANK, UBE2D1, RPS6KA3, SRSF7, MRPL47, CACUL1, RAP2C, ISG20, RAB3GAP1, SYNGR2, KAT5, NBN, ATAD2B, HCAR3, MAN2A1, SECISBP2, HNRNPA3, WDFY3, PMAIP1, PFDN6, RLF, SPATA13, EDEM1, HIPK2, LITAF, RUFY3, GOLT1B, PPCDC, HES4, AGO2, SFSWAP, R3HCC1L, TLN1, PARP6, TFDP1, FBXW11, JUP, N4BP1, PRKCE, JAK3, TGFBR2, RASA2, YTHDC1, PKM, ZMIZ1, FUBP1, ERBIN, NUBP1, ACSL5, STAU1, APLP2, ZC3H12C, CSGALNACT1, SPPL2A, IFITM1, DPYSL2, GTF2B, HNRNPD, ATP5F1B, INSIG1, ACTB, CFL1, FBXO42, AKT2, RPL37A, BPNT2, TAOK3, ZDHHC20, NONO, ZC3H12A, DHX36, CFLAR, KAT6B, HGSNAT, FAM168B, SLC9A8, TCF12, PREX1, RALA, PRDX6, KDM3B, SAMTOR, SRPK1, RPL7, ZNRF2, NCOA6, ZFR, UBE2E2, MIER1, FAF2, ULK1, OTUD1, PLEKHM2, FKBP8, PEX39, STARD3NL, KMO, SASH1, PSIP1, EDRF1, IFI44L, FOXO3, WBP11, CNOT9, DRAM2, CBX6, RNPEP, CTSH, RAB18, TSPAN14, LIMS1, CCNT2, UPB1, PPIA, AGFG1, NFKBID, FAM91A1, ARHGAP26, GCH1, SHKBP1, TRIP12, SECISBP2L, UHMK1, NECTIN2, IKBKE, PIN1, COPA, SGPL1, ZCCHC2, TUBB6, LMNA, TMEM123, BEST1, SKIL, SRC, CPD, ANKRD13C, PRXL2C, CAPZB, PHLPP1, NRGN, ERO1A, TATDN2, RC3H2, CEP85L, ADD1, NBPF19, TAF10, WDR20, NOCT, CTSL, RASSF5, LAPTM5, PHF11, TAPBP, ANXA1, E2F4, PJA2, DICER1, CWC15, SELENOK, ITPRID2, KIF1B, PSMD14, RHOF, ZNF277, HBS1L, UBAC2, KDM5C, PHTF1, WAC, CDK6, GPBP1, NAMPT, IRAK2, DCTN1, PTGS2, TBC1D1, RAB8A, CCDC91, SDCBP, SUSD6, PML, KLHL28, VRK2, TRAF3, ITM2B, BCL7C, USP47, SAP18, AHNAK, CLIP1, PPTC7, POGK, PDE4B, SLC12A7, HMGXB4, WDR43, TLE3, DCAF1, SLC11A2, APOO, TSC22D3, AGPAT3, DCAF5, PHF12, CAPN7, DCAF15, MVD, MT-ND6, FNBP1, FAR1, DPM1, GTPBP4, ADA, CAMK2D, RFX2, BTN2A1, CLIP4, EID1, GK, ZFP36L1, FLVCR2, FNIP1, DCTN3, PMF1, UBA2, CDK11A, GANAB, AHCTF1, BCL2, TNFSF13B, RFTN1, GYPC, CDKN2D, TTC33, RNF139, SRSF11, RNF115, SNED1, CD52, PIAS1, CMTR1, CD300E, VAV2, RNGTT, SOS1, PRKACB, SDE2, BORCS7, KLHL5, LONRF1, XPO4, XRCC5, REL, DIDO1, SUMO3, SF3A1, HIVEP3, MEF2A, AP2B1, CTDNEP1, BAZ2A, CALM3, ARRB1, FLOT1, ARF1, STAT1, STEAP4, TYW3, DNM1L, RING1, CSNK1G2, PLCL2, PSMB3, MYD88, GK5, TAGLN2, KYNU, DNASE2, TFG, KLF6, PNPT1, DRAM1, CAMK1D, RAP1B, CCDC71L, MAP2K3, CD47, SRSF5, ITGB7, EPS15L1, SEC63, GNAS, TLR4, BIRC2, NUCLEOLIN, OSBP, ARL5B, ATF4, CDK9, RPSA, LPGAT1, ULK4, GPR108, TESC, CSDE1, MAGT1, YBX3, TXNL4A, NOP53, SHOC2, APP, PHF19, SUZ12, AEBP2, SYNC, MFSD1, ADAP1, CARS1, SMG7, APOL3, HMGA1, RAD51B, NOL10, SNF8, TRIM22, IFIT3, ZFX, PLP2, PPP4R3A, GBP2, PPIL4, PHTF2, RIPK2, HELZ2, PPP2R3C, SNRK, HIVEP1, CLPTM1, MOB4, RPL10A, ZC3HAV1, PLAC8, SUCO, RHOQ, IER5, TMBIM6, ZEB2, FOXK1, OPA1, SMNDC1, PKN1, BAP1, SMYD3, KRT10, ZC3H7A, SLC7A7, MOGS, BTBD7, PDLIM7, AGAP3, CBFB, KLF7, EMP3, MYL12B, BIRC6, BASP1, NUP54, PRKACA, SUB1, GRK6, CD83, RPL28, ARAP2, ITGAX, ORAI1, EMILIN2, TAF13, PIK3CA, RGS12, KLF2, IPO5, CTDSP1, RBM17, RAB21, ECPAS, ZNF407, TCF25, SMARCB1, WWP2, ABCF1, GRB2, METTL9, CDKN1C, DHX8, SINHCAF, TSG101, CAP1, VASP, LTB, EFHD2, GMIP, DENND5A, CNOT1, MDM2, OXSR1, TLK2, PTBP2, GOLGA7, DEDD2, MAZ, ARL4C, DNAJB14, STRAP, ZFPM1, MTA2, EVI2B, CTNNB1, PHF1, ECI1, SHARPIN, STAM2, FZR1, RRP36, HECW2, PTAFR, MAGOH, FCER1G, RCOR1, SIGLEC10, CD44, PCIF1, DHX57, SH3GLB1, BROX, APPL1, RIOK3, AP2M1, HNRNPM, PQBP1, SCFD1, HNMT, MAPK1IP1L, IQGAP1, CALR, MOB1A, YWHAB, PSMD2, UBR4, ASMTL, E2F3, MTPN, SPI1, NABP1, RAPGEF6, RETREG2, RBPJ, ENTPD4, THAP12, PDLIM5, PTEN, PPP6C, CAMKK2, ATP2C1, DCTN5, TMCC1, RABGAP1L, SCAMP4, R3HDM4, ZDHHC18, SEC31A, FBXO7, PARVB, MAGI3, GOSR1, HNRNPDL, COG3, OTUD5, RPL13A, TFRC, HYCC1, BMF, ZNF267, SERPINB1, RHOC, SMC1A, MED10, GAB2, SENP7, MINDY3, COX4I1, MKRN1, ARHGAP1, EIF2AK2, NRAS, PAG1, SUPT16H, MYH9, TMEM87A, SLC38A1, CDC42BPB, SERTAD3, TNFSF12, MYADM, PITPNA, CLASP2, SRSF9, RAPGEF1, KLF3, YWHAZ, RAB31, IL1B, SMARCC2, CSF2RA, RAF1, PLEKHM3, TUBGCP2, PRPF8, TOMM7, USP34, KLHL2, LIMK2, SDC2, ABHD13, EAF1, AHR, TMEM41B, ORAI2, NFKBIE, COA1, MAPKAPK2, MARCKS, UBE2I, RBBP7, PFN1, SUPT6H, ARRDC2, SIAH2, WAPL, NDST2, ATP11B, CHD2, NFAT5, RPLP2, COTL1, NFE2L2, H1-4, SLC35F5, SNW1, KHDRBS1, NOTCH2, HNRNPL, JARID2, TAX1BP1, TMEM50A, YPEL2, SAMD8, PLD1, HNRNPH2, PRKCB, RYBP, SLFN5, TREM1, ZRANB1, ZNF487, ZFAND3, NBPF26, PDP1, TENT2, NEDD9, NDUFV2, RFXANK, PID1, C3AR1, DNAJA1, SLAMF7, BACC1, ETV3, ITSN2, CCL4, PDE8A, HNRNPC, MAP3K5, RLIM, SLC2A3, BAG5, GBP1, FAM177A1, MAP4K4, PPP3CC, PPP4R1, BTBD9, STK17B, SRP72, TNIP2, LSP1, MIOS, PLAGL2, GTF2IRD2B, ATG5, CHCHD2, DAZAP1, BCL7B, LMBR1, UBE3A, IL13RA1, MAP3K1, ATL3, PSTPIP2, TBL1X, RYK, PAN3, GPATCH8, ARPP19, RHBDD2, NUMB, PLAAT4, NTAN1, ILF2, CCL3, SS18, RIN2, ACP5, LAIR1, GNB1, TM9SF2, FURIN, RNF144B, EEF2, RTL8C, CRIP1, RGCC, LATS1, CHD6, FGD4, IVNS1ABP, SMG1, LDLR, TRAM1, RELL1, SEPTIN7, STK26, BTG3, RBMS1, RPS2, HGS, TENT4A, SOCS3, HNRNPUL1, TPP2, ZBTB18, PTPRC, EVA1B, TNFAIP8, PPP3CA, PGK1, IP6K1, CD99, H1-0, SYS1, IFIT2, BACH1, UNC93B1, ARFGEF1, RICTOR, SRGAP2C, CSTB, SLC25A6, PSMB1, PTGIR, TP53INP2, TNFAIP3, SNX3, OOEP, CTNNA1, DDX3X, TMEM63B, NT5C2, ACBD3, RILPL2, CUL5, UXS1, EPB41L3, TFDP2, PAIP2, BLTP3B, RRN3, AQR, FNDC3B, AGPAT4, HBB, PTPN1, NUDT3, RPL23A, TNPO1, C1orf122, RAB5A, ETS2, RPL14, TBC1D9, YBX1, SREBF2, KRAS, EXOC4, GNA12, ZBTB43, GMEB2, CARD19, RAB11B, FXYD5, PHB2, OAS2, PARP12, TMEM170B, MECP2, RILP, SLC16A6, SNX8, HNRNPR, ETS1, PTTG1IP, BLVRA, ARPC2, EREG, LSM14A, MFSD6, MAML1, TAPT1, FAM133B, SMARCC1, HIF1A, QRICH1, GINM1, ACTN4, ZNF410, VDAC2, S100A10, ZNF592, TRIM8, XYLT1, RELB, CDC42SE2, TMX4, OAZ2, EIF4E3, PECAM1, IFITM3, NUCB1, CD2AP, ZBTB7A, VOPP1, WDFY1, TCEA2, NR2C2, SHLD2, ARID5B, ISG15, CSNK1A1, PPP6R3, VPS26A, ACVR2A, GNPTAB, ZFP91, EPC2, RSRC1, RPS9, NCLN, CD53, DNAJB6, JADE2, FAF1, MZT2A, ELK4, DBI, ANKRD28, U2AF2, NAPG, ARSD, RUNX3, UNC119, KDM3A, SERPINB9, EZR, ERAP2, TM9SF3, B2M, MSN, OSBPL8, NFKBIB, ANKRD11, RIC1, TRPC4AP, GOLGB1, SLC39A8, SPPL3, CLEC4E, RPIA, FPR2, CD81, DENND6A, SET, ANXA7, INTS6L, KDM2B, PPM1B, CAST, POLR2G, PIM1, SSBP4, TBC1D12, ICE1, ZNF655, FUT4, STK40, TAF1D, TSPYL1, UBB, DEGS1, WASHC2A, EIF1B, ADGRE1, WDR1, HNRNPUL2, CERS5, PTPN6, UQCRB, VAMP7, CCDC82, USP16, ILRUN, MGAT4B, VMA21, NUS1, AOAH, GMFG, DUSP5, GPR35, STRN3, RHOA, TNIP1, EFR3A, TTC17, MTSS1, TCEA1, TBCB, U2AF1L4, ILKAP, MLLT6, OPTN, GBP4, FBXO34, AKT1, TNFAIP2, RBM38, UBE2E3, C6orf89, MAPRE2, BCL6, NAA15, JAK1, DUSP22, RRAS, RNF185, MRPS24, PTGER4, TGFB1, UBALD2, TTL, SNX18, PPP1CB, WARS1, AMFR, MARCKSL1, NAA20, NFKBIZ, IFNGR2, PSMA1, GGNBP2, RAB43, MFN2, SEC24A, EIF1, ZBED5, RAB5C, ELF2, TIPARP, OSGIN2, RASGEF1B, WWP1, ADH5, EPN1, PLEKHO2, SFMBT2, POGZ, STAT3, SENP5, PTPRJ, RBM25, IKZF1, PPP4C, CDC73, LPCAT1, CCSER2, SP140, RAD21, PRKD3, FTH1, MPP1, IGBP1, DENND1B, IRF8, REPIN1, USP25, CHMP4B, CAPZA2, YKT6, MAPK14, OAS1, YJU2, TMED10, CMTM6, DDX19B, YPEL3, CHRAC1, CSNK2B, PCNX1, RAB22A, GNG10, DHX40, RPL36AL, EFTUD2, TMSB4X, BCL3, CRIM1, ARF3, LRRFIP2, MAPK6, VAV1, HDGF, FMNL1, STX11, MPEG1, SLC7A5, ID2, CYFIP2, IDH3G, RPL3, NIPBL, TMEM167B, TIMP2, MBNL1, EHD4, H1-3, STAG2, CPSF7, SRRM1, PDE4DIP, MAP2K2, RGS10, MON2, EGLN2, TRRAP, SLC43A2, CALM2, ARL6IP5, MIF, FRS2, ATP9B, RPS14, SRP14, BNIP2, ITCH, VIRMA, NBPF12, EIF5A, XPNPEP1, H3-3B, EIF2B5, G2E3, NOL4L, SMARCE1, SLU7, BLOC1S6, TNFSF8, TSC22D2, VAV3, ARIH2, LDLRAD4, CHP1, ADAM9, SEC22B, HIPK1, PCBP1, PTS, TDRD7, CALM1, PIM2, ELF1, RNF2, GGA1, CRTC2, TICAM1, ATF5, GALNT11, MALT1, PPP1R14B, USP7, CERT1, FUS, BCOR, ETF1, REXO1, NUP98, RSRC2, SH3BP2, CUL1, MAP3K20, RAP2B, ROCK1, SMU1, SH3BGRL3, GAS7, SERPINA1, LCOR, CTSZ, RPGR, PTPN11, TBC1D15, TMOD3, ANKUB1, CITED4, SESTD1, GLUD1, AAGAB, CCDC200, ATL2, CCL3L1, FPGS, DCP2, IL4R, MFSD2A, CD63, BRAF, UFC1, MORF4L2, ZDHHC17, RNF126, NRBP1, PELI1, HLA-A, NR3C1, P2RX4, AQP9, MYL6, KTN1, MBD2, HEBP2, SH2B2, DEK, RBM3, DIAPH2, DAZAP2, USP9X, RACK1, PPP2CA, MTERF4, ATP6AP1, BLTP1, SAT1, ADM, NAA50, NOTCH2NLA, CDK14, PBX2, NINJ1, ZNF598, LY6E, CEBPD, CPQ, FYTTD1, ZNRD2, PSMA6, PSMD7, PDGFC, CASP7, ARHGAP31, ARHGAP21, MAML2, ANKRD13A, SNRPB, CALCOCO2, BCL10, XPR1, EWSR1, HLA-DRA, UFM1, SYNJ1, GNB2, GNG5, NMI, UFD1, TMPO, OASL, CNOT6L, RPL4, CDK16, UBA52, GOLGA4, CCNK, MXD1, PTBP1, RUFY1, SLC7A1, SLC25A39, CDC42SE1, BCL2A1, CDK2AP1, NENF, PAM, COPE, GPI, DDA1, IL18, HCLS1, SOD2, CENPB, NFYC, PER2, BRI3, ARMC8, DPP9, RHOG, S100A4, MCTP2, AP3S1, LILRB1, UBA1, EML4, ARHGDIA, ACO2, LUC7L2, GPR183, PFKL, KIF2A, SKAP1, KIAA2013, KCTD20, UBE2J2, MTMR12, UBE2E1, CASP1, PPP1R12A, KDELR2, DOT1L, SH2B3, PEAK1, MAP2K4, MTCH1, ISCU, CD74, RPS20, SGK1, PUF60, CNBP, RBBP8, PNRC1, GNS, CYBB, GDI1, SMURF1, MYSM1, PFDN1, NEK7, KDM4C, BCLAF1, EAPP, PLXNC1, MORF4L1, RAPGEF2, CLCN6, TSR3, RPL9, NIBAN1, BIRC3, INO80D, THRAP3, PEA15, WDR48, RNF5, TLR8, MT2A, IMPDH1, PPM1L, ACAT2, EEF1A1, FAM107B, PTAR1, LILRA5, PHF2, CTBP1, PSMB6, NSUN2, RELA, FLNA, SIK3, CLIC1, PILRA, IL10RA, ZYX, ALYREF, DTD1
Column: CTM2-15-e70518-s004.xlsx-fm_mono_relpase_0ely_2-Supplementary_Table_S10_Complete_list_of_differentially_expressed_genes_DEG_upregulated_in_monocytes_from_patients_with_early_relapse

Paper: PMC12623151 (part 2 of 3)
